Gene lists read by software from the paper's tables and supplementary files (Rummagene). Names were converted to human gene symbols, whatever the organism studied; row order is not kept.

Genes (9): SMPD1, ABCG1, ABCA1, LIPA, STARD3, SCARB1, LRP1, NCEH1, NPC1
Column: ijms-22-07209.nxml--Gene_Symbol
Caption: to review the literature on this niche subject—the connections of known cholesterol efflux factors (**Table 1**)  Major cholesterol efflux genes and their existing connection to lung cancer biologyABCA1Apo AIABCG1miRNA-33LRP1LIPANPC1STARD3SMPD1NCEH1SR-BI

Paper: PMC8268178
